Paper: PMC11263949
Source: Rummagene, which extracts columns of genes from supplementary tables. Genes are given as human symbols even where the study used another organism, and not in the table's order.

Column: mmc5.xlsx-Supplementary_table_S5-Unnamed_1
Genes (860): CRTAC1, GPR37L1, TRIM29, GSTP1, FER1L5, COL1A1, CFH, PSMA1, SULT2B1, CPN2, SEMA3G, MAN2A2, F10, CACNA2D3, C1QB, SOWAHA, ORM2, CLN5, HSPB1, FGA, KRT78, IGLL5, PROS1, AHNAK, PIP, ERAP1, NPDC1, SLC5A5, KRT10, GPX3, LAMB1, RPS6, ADGRL1, GOT2, SERPINB4, FLG2, HABP2, ESAM, KIT, XXYLT1, LIPA, PIK3IP1, ICOSLG, SERPINB12, GALNT13, ADGRL3, LGALS3, RPS16, MDH2, ISLR2, CSF1R, COL12A1, ENPP2, EIF4A1, B3GNT2, KRT17, SPON1, GSR, CHRDL1, ATP5F1B, NID2, PTPRS, GGCT, CBLN1, S100A9, YWHAB, LAMA2, ART3, SERPING1, PLOD1, HEXB, APOH, SEZ6L2, ARPC3, MRC1, QSOX1, ECM2, C3, MATN2, SERPINB3, YWHAZ, SMPDL3A, APOE, OGN, BASP1, CLSTN1, ADARB1, C9, LTBP2, HRG, POF1B, RBP4, CDH2, FLNB, C1R, IDS, CHI3L1, MFAP4, NRXN2, CD177, NPEPPS, TNR, GALNT2, ATG10, SEZ6L, CNDP1, PCDH17, IL1RAP, TTR, HK1, LAMP2, CASP14, TPP1, NRP1, C7, KLKB1, CYCS, CMPK1, PSAP, THBS4, ADAM22, MYL6, CTSC, LMAN2, GDI2, BSG, C1S, PLS3, RNASE1, FUCA2, TGFBI, PTPRD, ALDOA, NPTX2, SELENOP, SLITRK1, TUBB4B, MYDGF, PVR, HBB, TMEM198, LILRA2, CRP, SERPINA6, CLEC3B, IGSF21, SOD3, TMEM132A, RNASE4, NCAN, DDAH1, VWF, IGFBP2, PAPLN, YWHAG, QPCT, PROM2, AGA, CALML3, SORD, PCDHGC5, RNASET2, CNTN5, CFI, PRCP, MYOC, C1QC, SNAP91, KRTDAP, H4C1, TNFRSF21, RPL35A, RNASE7, SCG5, PI16, APOC3, EPHB6, TPM3, SERPIND1, KIAA1549L, HPR, EFEMP1, ROBO1, NRP2, GAPDH, CPB2, NCAM2, CUTA, VSIG4, GC, CD14, FBLN1, PRELP, LYVE1, CHL1, SERPINF1, EPHA4, SCRG1, TYRO3, NPC2, ANXA1, NPY, TUBA4A, PFN1, PRSS3, PNP, CDH6, B2M, SLC39A10, DCC, IGF2R, ANKRD26, TUBB2A, ALB, RPL6, DBH, ABI3BP, HRNR, MGP, CTSD, ANXA4, IL36RN, RAB7A, SAA1, CHI3L2, FLNA, COL4A2, C8B, KRT16, HMOX1, BLVRB, SDF4, FMOD, PSMA3, KRT23, JUP, SAA4, MDH1, LAMC1, KRT6A, CAPG, PZP, FBLN5, MEGF8, GLUL, CNTN4, PCDH10, GDA, CD44, APOA1, CALML5, CFD, PGAM1, CADM2, COL6A2, CTSB, HSP90B1, NELL2, SPTB, SERPINC1, CDH1, PDIA3, PCSK1N, DBNL, GRIA4, BPNT2, CADM3, CREG1, KIF2A, F5, RARRES2, GPLD1, PCDH7, BLMH, VSTM2B, CLSTN2, CAMK2A, TXN, GALC, TUBB, SERPINB2, ARPC1A, CST3, LRP11, CEL, OLFM1, CPE, PLG, NPTX1, CRABP2, ALDOC, F2, NPTXR, LINGO1, CA2, CALB1, KLK7, TIMP2, TEC, BGN, NCAM1, PAM, YWHAE, HPX, ACAT2, C4B, TPI1, VCP, TREX2, CSPG4, DSC3, IDE, APOC2, CA3, PARK7, PON1, KPRP, ANXA2, GSDMA, LSAMP, MAN1C1, APLP2, PROCR, UNC5C, VGF, LCN2, KCTD4, RELN, FRZB, AHSG, CA11, PTGDS, COMP, CELSR2, BCHE, QDPR, HSP90AB1, CTSF, GLTP, CLTC, ACP7, LCP1, S100A7, CBLN3, LMNA, CALM1, NEGR1, C16orf89, CD81, SERPINB5, C4A, DAG1, SERPINB13, MAN2A1, SCG2, LDHB, SPARCL1, PRRT3, TGOLN2, HTRA1, SNED1, SFN, MSN, PPM1D, SIAE, ENDOD1, LAMB2, AEBP1, ISLR, CANX, SIRPA, EPDR1, MELTF, TALDO1, CA1, MCAM, CP, HS6ST3, CPM, PRDX1, CHRD, HSPA13, FGFR1, IGLON5, MGAT1, LTBP4, OLFML3, KRT9, CTSL, EPPK1, GALE, ADAM11, NAPA, HP, CAPZA1, AMBP, BRCA1, FBN1, LAMP1, RPL12, DCN, FGB, SHISA5, HSPA8, ECM1, RPSA, TF, MRPS17, OPCML, PLA2G15, CSF1, VIM, TYMP, FKBP1A, CALR, LRP1, ENO1, BCAM, S100A14, PTPRF, GSN, CXCL16, ARPC4, DBI, PKP1, KRT82, SERPINA1, MANSC1, CACNA2D1, PGM2, GPI, TREM2, KRT15, ACAN, NTRK3, MANBA, L1TD1, NAGLU, ENO3, CNTNAP4, KNG1, LTF, F13A1, CTSZ, ASPRV1, HNRNPK, SPOCK1, CLEC11A, HSP90AA1, EFNA1, PEBP1, P4HB, CNTFR, EXTL2, KRT2, AFM, CAPZB, PITHD1, C8A, LUM, PCDH1, POMGNT1, SDCBP, NTM, CLSTN3, DSP, JCHAIN, GOT1, LYZ, PCDH9, PCMT1, A2ML1, RGMB, PTPRZ1, GANAB, OSCAR, BCAP31, C8G, GLDN, SOD1, HBD, PTBP1, CES2, NRCAM, ITIH3, HSPG2, IGSF1, APLP1, ANK1, PPL, SERPINI1, PCDHAC2, OAF, CAPN1, CLIC1, KRT5, APOD, GSS, PRDX2, DCD, COPB2, VSTM2A, PYCARD, APOC1, IGSF8, APOA4, FASN, KPNB1, S100A11, ALCAM, LGALS3BP, CD59, YWHAQ, CHGA, RPL22, VCAN, IVL, KRT1, SLC3A2, MAN1A1, APOA2, EFCAB6, NUCB1, PLTP, DGCR2, ITIH4, CNTN2, MRC2, NEB, SERPINB6, NID1, CDH15, KPLCE, PLXDC1, MYH9, SPP1, CDH8, PGK1, EFEMP2, NAMPT, ENO2, RTN4RL2, SCG3, COL1A2, FCGBP, MT3, CA4, RPLP2, TMEM132C, TMEM132D, SERPINA7, C2, COL6A3, COL3A1, GPC1, TNXB, GNS, IL6ST, FGG, FUCA1, LY6H, LDHA, ATRN, FABP5, F12, RGMA, FLG, FAT2, CNTN3, F9, C1RL, FN1, APCS, PRG4, ACTN4, CPVL, TFRC, EEF1G, TCN2, PDIA6, ITIH1, FSTL4, TIMP1, NBL1, PPIA, ITIH2, NTNG1, NCCRP1, ORM1, COL18A1, GDF9, MED30, SEMA6A, BCAN, EEF2, MFGE8, DNAH5, CCT4, CSTA, SELL, SLC4A1, PTPRG, NECTIN1, EPHA7, PPIC, MINPP1, RACK1, CEMIP, L1CAM, LPA, TGM3, MMRN2, CSPG5, TFIP11, CBR1, VASN, ADGRB1, GNPTG, PGLYRP2, CD55, THBS1, CLU, GALNS, ACP3, PSMA6, S100P, PRNP, EEF1D, AZGP1, FBLN2, EIF6, FSCN1, EVPL, EGFR, DKK3, NEO1, SH3BGRL3, DSG1, PTPRK, COCH, TAGLN, SORT1, KRT79, SERPINA5, PGD, GGH, SLIT1, NCSTN, CHAD, C1QTNF3, ACTN1, C4BPA, CD109, GAS6, RAD23B, PEBP4, FETUB, CGREF1, PCDH8, DPP7, COL6A1, TPT1, CMYA5, SPARC, HGFAC, VTN, APOL1, GOLIM4, APP, HBA1, CDH11, CPA4, DDR1, CEP290, FSTL1, ERN1, METRNL, B4GAT1, MST1, CTSS, KIAA0319L, PRKCSH, ATP6AP2, DSC1, SELENBP1, LGALS7, CHGB, KRT77, RPS3, PLD4, CANT1, SGCE, CADM4, CS, HEXA, PENK, CRYM, PSAT1, PLOD3, PTPRN2, MMP2, LRG1, CADM1, KRT4, KRT6B, CNTNAP2, S100A8, CDH13, SEZ6, TADA2B, CSTB, BTD, PPIB, PTPRN, NLGN1, AGRN, VTI1B, VCAM1, PGM1, GOLM1, PCOLCE, DNAAF1, RUFY2, HAL, KRT14, APOB, CNTN6, SHBG, FCN3, CHST15, FBLN7, IGFBP5, PODXL2, HBG1, SEMA6D, RNH1, CFB, RTN4R, CACNA2D2, KRT80, CTBS, B4GALNT1, SHISA6, RPL11, C5, TGM1, ANXA5, EEA1, CKM, AXL, CPN1, IGFBP7, PARD6G, QSOX2, CTSA, ANG, MASP1, SPOCK3, TKT, S100A6, PLXDC2, ACHE, S100A7A, SPTA1, PLD3, THBS2, C6, KLK6, CTSH, DSG2, PSME4, EPHA5, ARMH4, FRRS1L, NFASC, MGAT2, LBP, NME3, ATIC, A2M, KRT33B, ICAM5, FGFR3, CAT, NRXN3, IGFALS, CBLN4, IGFBP6, SERPINA3, MAN2B2, HYOU1, CNTN1, KRT84, SERPINF2, COL14A1, VCL, FSTL5, COL15A1, SEMA4B, PSMC5, GALNT6, FCGR3A, CDH20, SUSD5, WBP2, SORL1, SBSN, ASAH1, RPS18, CDH4, AGT, WFIKKN2, CNTNAP5, A1BG, LRRC4B, ATP6AP1, PCBP1, PPP6R2, ARG1, FGFR2, RPS12, SPRN, NRXN1, MB, KRT13, TGFBR3, CDH10, PROC, IL36G, APOM, OMD, CACHD1, LCAT, SERPINA4, FAM3C, THY1, HNRNPA2B1, HSPA5, GM2A, OMG, ITIH5, CPQ, BRME1, ACTR2, SOD2, PLEC, SMPDL3B, GALNT7, RTN4RL1, PKM, SEMA7A, ADGRB2, AHCY, C1QTNF5, KLK10, ASIC2, PLXNB2, NICOL1, DPP6, DSC2

Column: mmc6.xlsx-TableS6_DEPs-Unnamed_1
Genes (248): OLFM1, CRTAC1, SOWAHA, C7, NELL2, SGCE, NRP1, EPDR1, PLD4, CANX, NID2, GNPTG, FCGBP, PCDH7, PLTP, FUCA1, CDH20, FER1L5, LSAMP, FBLN7, NEGR1, RPL11, CXCL16, AGRN, PCOLCE, FLG, CPVL, PDIA3, FCGR3A, PROM2, FGFR2, FGG, FABP5, PSME4, NPC2, NRXN2, CA11, ADGRL1, CACNA2D1, CCT4, VGF, CNTN1, TGM3, NFASC, CSF1R, SEMA3G, RTN4RL1, CTSZ, PAPLN, CALR, CBLN4, SMPDL3B, ROBO1, TIMP1, TMEM132D, COL6A3, QDPR, QSOX2, EFNA1, AGA, TAGLN, FLG2, BLMH, OPCML, PTPRS, PTPRZ1, ERAP1, NCAM2, EFCAB6, DSP, RNASE4, CD44, TF, CA4, RELN, CYCS, DCC, PCDH17, PVR, TGFBR3, VASN, PCDH1, RGMA, COL3A1, FAM3C, CDH6, S100A8, ANXA2, VSIG4, PTPRG, C1QTNF5, MT3, CNTFR, CLN5, CD59, CSPG5, TGFBI, LYVE1, NPTX1, C2, KRT77, ORM1, DCN, PI16, CA1, TNXB, NME3, CEP290, IGSF1, FN1, LAMC1, NTM, HSPB1, CBLN1, DSG2, TGOLN2, MAN1A1, SIAE, EFEMP1, SEMA7A, APOC1, LAMA2, CTSC, NLGN1, CTSH, PRCP, OLFML3, A2M, HSPA5, FBLN1, S100A9, HBB, VTN, FGFR1, CNTNAP4, CGREF1, DSC1, SPOCK3, SHISA6, LUM, KLK6, CS, RTN4R, PLXNB2, VSTM2A, F10, ANXA1, PSAT1, C1QC, ECM2, QPCT, CLSTN1, PRNP, EPHA7, HSPG2, CD109, EXTL2, PEBP1, SERPINB3, CDH2, ATIC, SEZ6, POMGNT1, COL1A2, ALDOC, CD14, C1S, CFB, MANSC1, GRIA4, HBA1, C4B, CSF1, BCAN, SERPINA1, LGALS7, DSC2, GSS, ART3, IGLON5, MCAM, KRT5, GALNT2, ATP6AP1, ADGRL3, NRXN1, BCAM, PPM1D, FUCA2, NID1, OAF, KRT13, GGH, PCSK1N, BGN, PLD3, APOE, QSOX1, PSAP, CASP14, NRXN3, SCG3, PPIA, SFN, KRT1, CLEC3B, MAN2A2, CPB2, THBS1, LOC102723407, SEMA4B, L1TD1, ALDOA, COL6A1, CADM3, SNAP91, C1QTNF3, PARD6G, CDH15, VSTM2B, SORT1, ICOSLG, CPE, L1CAM, FSTL1, COL1A1, PGK1, DNAAF1, SERPINF1, THY1, KRT2, NTNG1, CTSL, ADAM22, LAMB1, KRT10, CADM1, C1R, FAT2, HRNR, EEF2, PCDH9, SPOCK1, CNTN4, CTSF, ENO1, APLP2, MMP2

Column: mmc7.xlsx-工作表1-Supplemental_Table_S7_Comparison_of_biomarker_candidate_expression_between_female_and_male_RCVS_patients; mmc8.xlsx-240405_validation_12markers-Unnamed_1
Genes (12): ANXA2, PRNP, ANXA1, VSTM2A, CANX, THBS1, SORT1, TAGLN, BGN, PCDH17, FCGR3A, ART3
